Paper: PMC10616100 (part 3 of 3)
Source: Rummagene, which extracts columns of genes from supplementary tables. Genes are given as human symbols even where the study used another organism, and not in the table's order.

Column: 41467_2023_42560_MOESM12_ESM.xlsx-Graph_Input_eASQTL-Unnamed_7
Caption: iPSC-PPC transcriptome, we examined the distributions of egQTLs and eiQTLs per gene. Of the 561**9**  Supplementary Data 9
Genes (1748): ANPEP PYROXD1 MGRN1 KCTD2 PEF1 ZSCAN31 WDR6 ST3GAL3 MRS2 CCDC47 SIX2 LCMT1 NOTCH3 HEATR4 ENPP5 DYNLT1 GTF2A2 ALDH7A1 ZNF493 PAAF1 ESYT2 CDC16 NAB1 RIGI PRRG2 LHPP NIPSNAP1 XPNPEP3 RNF212 CHST8 APTX ANKRD10 ZNF34 ZNF639 FEN1 LRPPRC MMP24 PVRIG CAT CTSH OOEP MRPL43 ATL3 PSMA4 LYPD6B DCTN2 NDUFS5 GAST HERPUD2 LRRN1 ZNF322 CCR1 ATM EIF3CL SPG21 LPP ITGB1BP1 FAAP20 HSP90B1 STEAP3 RGL3 AURKA IDUA METTL2B TRIM23 ZP3 TCAF2 COX6C KIF13A PI4K2B STING1 AKT1 UPK3A IFT74 PARP8 FBXO17 UBA7 IGSF3 DPH3 RAB40C ANKRD9 DENND2A ENO2 ZNF623 SMIM32 RHOC NDUFAF4 ZNF717 ATP6V1E2 SLC35F5 SPART CHD1 GOLT1A ADHFE1 SEPTIN2 CHURC1 TCTN2 LTF CDK19 PHIP RRM1 TPM2 CA13 CRIPT NAGA ASNSD1 EIF6 NNT ZFYVE19 FOXH1 NME6 DDT CCDC107 PCDHA13 GAA NEIL2 PPA1 IFNAR1 RPS28 CBR4 POLL NPM1 CHLSN ZNF684 DGKB NDUFAF8 STEAP2 CELSR2 TINAGL1 C5orf34 CPT1A MORN4 FAM53A CCDC82 AAMDC FDPS ZDHHC11B SPATA7 TPRKB DDX59 MLF2 LRRC27 SH2D7 ZDHHC3 ABCB9 DMTN WNT4 ZNG1A AKR1A1 RABGEF1 GLMP ACCS KANK2 DTX2 PIGF CTNNBIP1 PRDM5 KRTCAP3 THOC5 MEST CEPT1 CELA3B MARK3 POMT1 RPS2 NOD1 KCNJ16 WAC ATP5MC1 SCFD1 MTERF4 RRM2 FTCD JMJD7 ALAD SMDT1 AMIGO3 PPP1CB POLD2 C4orf33 SLC38A10 ARMC7 CTSB RGPD8 WTAP ELP2 IMPA2 TVP23C RIN3 HTRA1 ATPAF1 INO80E FAM174C ALDH3A2 DDB2 RNPS1 IL32 CSGALNACT2 RSU1 ARHGAP8 DUSP23 PARP9 FN3K ATP2C2 SELENOO PPP1R16A SAAL1 PARL ERI1 MGST3 VAMP4 CCDC74A CYP2D7 CD101 AGAP4 AP4B1 POLE4 OXA1L RPAIN TBC1D17 SPRED2 CCZ1B IFITM2 RRP7A LRRC61 ARL16 PCDHA4 UROS MMRN2 HAUS2 PLEKHG5 DOCK8 ERP27 MTCL1 POLR1E WDR45B LTBR ANO9 DAGLB IL36R SLC39A13 FAH SCAPER POFUT4 IFIT5 CHURC1-FNTB CCDC125 CHMP4C TCF25 XRCC3 PITRM1 ANKLE2 NBPF11 SLC7A5 MRPL42 DGLUCY NMRAL1 DHRS4L2 TAS2R14 RGS7BP AP3D1 ZBTB48 PRKAR1A GSTM4 INPP1 NMT2 PLCXD2 RUNDC3A CKB MLST8 NSUN2 KCNA6 ZNF276 TTC23 FBLIM1 TTC8 PPIG PCDHA10 TM9SF3 MED17 DSTN DDX11 COMMD9 SMPDL3B ST3GAL5 WASHC4 TAF6 ANKDD1A SRGAP3 CARD11 TMEM51 KANSL2 ARFGAP3 RBCK1 RCCD1 PLEKHA3 HDLBP ASCL5 AMACR TUSC3 COX20 HSD17B11 POLA2 ORMDL1 NOTCH2NLC RAB29 PTPRCAP ZNF665 B3GAT3 GSTT2 ITGAV ABHD12 CIAO3 ACOT1 ZNF589 CYSTM1 MMUT FANCA UBE3B ZNF286A ADAM15 POLRMT ALDOA CTNND1 DCAF4 ZNF75A NME7 NPIPA5 TUBA8 PTCHD4 MCRIP1 TYMS PHYH ELAPOR1 AMHR2 RSPH10B2 RPL31 PLTP CAMK1D CAVIN3 SYCE1L ZBTB1 SEC31A SRA1 ASB1 FAM3B GDA MDH2 BTN3A1 TVP23C-CDRT4 QDPR PPIL6 CDH18 PCGF3 ERO1B KIF9 OXCT2 KPNA1 RMND1 RASA4 MFSD12 ZNF517 CBY1 TFPT KCNMB3 METTL27 ZNF577 NUP50 FAM114A1 RAB3IP NT5DC3 NUDT5 MRNIP DKK3 ADAM29 NOMO3 PASK RMDN1 ARL17B ZNF3 ECE2 PREPL POLR2M TM9SF4 ZNF266 SEC16A TRIM73 ADCY3 USP45 RCN3 TESMIN CCT8 HDHD3 PREP HINT1 BOLA2-SMG1P6 C1orf159 ACMSD NENF GTPBP3 EPB41L1 ASAH1 LGALSL DBH UPF3A CYRIB TMPRSS4 NEK3 SLC9A3 FTSJ3 CCDC32 IRAK1BP1 TRIOBP SPAG8 CEP57 RBAK-RBAKDN BCAT1 VAMP1 NIF3L1 EIF2B2 BEST3 BBS1 POLR2L EIF4B POLR1D HMGN1 IGF2BP3 KDM8 PWWP3A RAB27B CCNI2 DYRK4 CRELD2 CDC7 MGME1 KIAA0586 XPC RNF8 SLC25A38 MAPK12 CLBA1 CARS1 HARS1 DEMA1 FASTKD1 GOLGA8B TMC6 CDK10 WARS2 ZNF805 UBXN6 HIKESHI EFCAB13 MRPL48 PARP2 SERPINI2 ZNF223 UGT2B7 IGF2R CGGBP1 TTC12 GGCT C1QL3 RANGAP1 COPS3 UBXN4 BTN3A2 ANTKMT TAMM41 STAT6 PLBD1 DPP7 EFCAB11 GGT1 EMP3 ZNF180 SIRT3 GPAA1 SHC2 ARHGEF5 DRC4 LAMTOR4 AIMP1 SHMT1 MLH3 GFER SPMIP5 EIF2A DMPK GLO1 MPI ATF7IP2 MLX PSMF1 NAPG TAPBP CDK11B PLSCR4 COLGALT2 OGFOD3 ZNF232 GPATCH1 UGDH ODF2L SEMA4G SIRAL2 PPIE SFXN4 CDC50B MAPRE1 CTBP1 NID1 SPIRE2 SMARCE1 RNH1 WIPI1 TUFM FLCN EBAG9 TMX1 GALNT8 MZT2A CALML4 PNPLA2 ZNF506 PNMA8B HSD17B12 C1RL POMZP3 MAP1LC3A NARF TMEM141 FLRT3 RWDD2B CCDC30 VEGFB DENND2D TMEM255B HILPDA PRKRIP1 LRP11 B4GALT7 NBPF1 NMD3 STXBP4 LPIN1 RIC3 ZNF585A IGHMBP2 NANOS3 ZMYND19 PROB1 SARS2 RPS26 ACSL3 GFM1 TAF1B UVSSA ABHD11 SETD4 C5 TDRD9 MAPT FAM177A1 RASSF4 KRABD5 KNSTRN FADS1 PRKCD NFKB1 ZNF765 ZDHHC4 KRT40 ASRGL1 PCDHA8 TMEM129 ZNF195 JAGN1 CCDC157 FAM107B SIRPA PLD2 RCC1L PRORP PGAP3 PYGB SPARC AP1M2 C11orf91 LIMS1 MEAK7 UQCC6 ATP6V0E2 SURF1 PUS10 ERLN RPL17 NT5DC2 PGM3 ELMO2 CXCL16 INPP5E YIF1A STK32C KIF26A BCCIP KIFC2 PRR4 BCKDHA ADGRE5 REG3G ENPP4 POLR2D MVP LTA4H ULK3 MRPL37 EMILIN2 LRWD1 TMEM50B WSB1 NPHP1 SMAGP RHOQ DNALI1 ZDHHC11 LATS1 SMC2 MAP3K6 ZNF417 PDCD5 NDUFS6 GSTM5 KLHL18 SAT2 DBF4B CCDC60 CFAP44 ACSF3 MGST2 ZNF709 RBM23 PUS3 GLB1L3 SCAND1 FXR2 LIMD1 NUP85 RASA4B SLC41A1 SCTR CLEC3B ZSCAN21 ALDH16A1 FAM149A TTC38 PEX26 ZNF548 GCLM ADH5 MXD3 NBPF3 GNL2 RPS27L DAG1 BPHL CD151 LRRFIP2 ELOVL7 ANAPC13 TMEM14B ST7L GCDH C17orf107 LMBR1 PSMG4 DPM2 HES4 TSPAN12 SEC16B SHISAL2B DPYSL4 SLC25A51 EML3 ZNF600 HNRNPK CAMLG TBC1D16 CKAP5 RPL9 DNAJC21 ORC4 SEZ6L2 TRIM4 RNASEK APBB1 DDX24 DPEP1 PCDHB2 SLC43A1 NINL POLD3 SPATA2L FNTB NIPAL2 ATAD3C DND1 CTNNB1 HBP1 RPF2 ZNF584 CTSF UBE2D3 THSD7A PYROXD2 NADSYN1 ZMPSTE24 CAST MRPL24 PNKP ASAP2 FN3KRP FGD6 TRIM65 IL17RC SYPL1 WNT3 WASHC2A MUC20 SPOCK3 PMM2 DNMBP KYAT3 CCDC137 PPP1R3B ANXA11 KAT8 STARD3NL CDC42 PGGHG SLC38A9 SNRNP35 COX4I1 PRXL2A GPX1 SGCE PDGFA NHERF2 SERPINB1 CBS CAMTA1 SPATC1L AQP12A COX7A1 MPRIP PCP4 ABCA5 STON1 SERP1 ARHGEF7 CCDC66 SMCO4 ZNF410 HEATR1 GPD1L BCR SH3YL1 SUPT20H AQP3 NME3 PCDHB13 GCAT CCNB1IP1 TAPBPL IL33 CYP2D6 CLDN15 GNS RWDD3 TRIM16 ERVK3-1 ZNF587B FUZ CCPG1 CIMAP3 ZNHIT6 NAAA CPNE3 VMA22 ITGB3 CANT1 PPFIA1 ROBO2 ACOX1 RPL12 ARSG COPG2 VDAC2 C6orf120 PIGC MRM2 SEC14L6 EBNA1BP2 DNAJA3 ZNF749 TMBIM4 NDUFAF1 PRELID2 EIF1AD ABO ATP6V1B1 DENND11 TEP1 AMN ZNF292 NAPRT PLA2G4B FAIM NT5C3B PLAC9 PMS2 ZNF814 NOL10 ZNF544 TPM1 TMEM8B VIPR2 CFLAR UCHL3 SSC4D DDX51 C15orf40 ASNS MED8 KAT14 NIT2 SLC35B4 COX6B1 HPS1 ZNF626 INPP4A SLC25A24 SNX14 MRE11 EXOSC9 SRSF10 DIS3L AP4M1 SCAMP3 DELE1 AGFG2 CYB5A CXXC5 TPST2 COX15 GLUD1 FIGNL1 ZNF83 NUDT14 ZFAND1 MPV17L SUPT5H LLGL2 EFCAB14 SFT2D1 PYCR2 MCCC1 TMA7 UCP2 MTAP RUFY1 TMEM177 MYZAP GOLGA8A SNX19 KMO VEGFC CSTB MUS81 ETV4 WDR55 TMEM128 BST1 TBCK ATAD1 ELOB NDUFS1 GET1 CD8B ZNF568 SMIM20 VPS36 UFD1 BMP8B SLC35A3 THEM4 TCTN3 NEK6 GSTA1 RPP25 RTRAF NAE1 GCLC CISD2 BMP8A PRMT7 ERICH5 EEF1AKMT3 RBM43 NPIPB11 PPIL3 DDX42 EIF3E RARRES1 TXNL4A RHBDF2 GBP3 TACC2 KGD4 SLC44A3 POLM CUX1 PROSER2 TXNDC5 KLRC4-KLRK1 MYBPHL CCT7 AKR7L YME1L1 QSOX2 TMEM263 POM121C LSR CFAP91 ZNF391 HIP1R COL11A2 PRDX1 ITIH5 ORAI2 PFN2 CARD9 PMPCA ZNF816 CCDC198 ABAT FTO PCDHB3 IPCEF1 CARS2 JUP CPS1 FGGY ATP5MF GLIPR1L2 MLF1 RPE MAP4 EEF1AKMT2 BDH2 ZNF496 BTN2A2 LZTS3 RBM44 FBXW2 MYOM2 HAPLN3 MTHFS NICN1 ENTPD4 CDK11A PTER NUPR2 TMEM245 LIAS MAMDC4 SLC2A11 D2HGDH ENOSF1 MPZL2 RAI1 DEF8 UBA6 ZNF483 NDUFA10 AGRN CDC20 GLCE SLC26A1 FBXO7 TMEM176B ABCD4 ATG10 ARPC1B ADGRV1 SLC45A3 WDR11 TRIM37 ZNF354A ADORA2B ASCC1 MAK ESPL1 RAC1 MRPL21 SIPA1 KIFC3 ZNF211 RNF25 SSR1 MS4A14 SLC22A5 PTPN21 ZNF763 ZNF85 U2SURP TOR1AIP1 DUSP18 LRCH4 ACSM6 IFT122 B3GNT4 MRPL18 C15orf61 TIFA ERAP1 BRI3 PRPF18 TBC1D23 ATP11A TRPV6 MS4A7 SLC29A3 ZNF761 ACO1 ZNF605 SERGEF PARP15 SIRAL1 GSTT1 ATN1 LIN7B FAM24B FAM187A FAM47E-STBD1 SCGN NCOA6 SNRNP27 CHRNA2 IP6K2 COA3 SNRPA1 FRRS1L ADPRM C1QL1 HMSD RPGRIP1L DRC12 SMIM1 GPX8 CD81 DNAJC25-GNG10 SH3TC1 CTAGE8 SLC25A15 TES IFNLR1 CTDNEP1 XRRA1 ACTR3C ATP5MC2 SFI1 GDPD5 ECI2 SLC3A2 SMUG1 GSTM1 SCRN3 SULT1A2 RNF185 AP3S2 STX8 LCN12 RCHY1 SH3BGR HDHD5 SRP14 AK9 CHKB ZNF124 FXYD2 SANBR ZNF567 UQCRH C19orf33 C6orf141 POLE KCTD15 C1orf54 GALT GATC ZNF502 APH1B MSRB1 RNF220 YEATS4 SCART1 TAGLN TMEM175 TCF7L2 TRAPPC2L MISO1 PCSK7 PON1 CDC25A STX2 MACO1 ATP6V0A2 POP5 PGCKA1 SYNE4 ARHGEF25 MRPS18C CDC42EP2 DNHD1 TFCP2 RABL2A ARHGEF12 MTHFSD TSGA10 TMEM216 CAPG CNTF TMEM220 EPB41L4A GGCX CLN6 IFI27L1 BFAR RHEB CYP27C1 ACBD6 ZNF419 MPPE1 BABAM1 PAM16 MARCHF1 NRP1 ARSA OPTN ALDH9A1 ZFAND2A WNT2B SELENOI ERLEC1 U2AF1L4 SLC29A1 SFTPA1 HCLS1 SUOX CLPS PWP2 SMPD2 HMGB1 PIGV TLCD4-RWDD3 BTN2A1 MAP3K2 THNSL2 BKGD HRAS NPNT FZD3 GUCA1B SLC17A9 FAM221A XRCC4 GPATCH2L LIG1 B3GAT2 RPL17-C18orf32 FBXW8 JPH3 TAF1C GPLD1 SLC67A1 SLC25A26 GTPBP10 LGALS8 KLHDC4 ERBIN CERKL MYRFL SNAP23 C7 STX18 NDUFV3 ABRAXAS1 THEMIS2 PLEKHH3 IFITM1 LMNA SMIM19 MMP24OS PILRB SCAMP5 NID2 LENG8 ZNF320 EIF3C OSCP1 CPSF1 GCFC2 TSPAN14 RPL14 EXTL2 PXK CYP2B6 SEC31B CD46 LYSMD4 ZXDC GSS PSD3 PSEN1 ARPIN MYO7A GPN1 LTBP3 MON1B SNX25 RGS14 WHRN KPNB1 NDUFA3 MCM3AP MED25 ZNF254 COG8 PROCR PPA2 COL18A1 GRINA LXN LMCD1 WIPI2 CX3CR1 COA8 TCEA3 ZNF432 PIMREG PRKCA PDIA4 ZNF772 GCNT2 ERCC6L2 BAIAP2L2 SNRPD3 LRRC23 TVP23B MZF1 WASHC3 PPIL2 CHMP1A PLA2G4C SPARCL1 RNF149 FIS1 AP1M1 FKBP7 VAMP5 NOM1 DAP KHNYN TPPP CTSE ZNF619 MRPL51 MELTF CCDC68 THUMPD3 POLR2J3 SYCP3 NUTM2D YIPF5 IL17RA EMID1 AP2M1 ITM2C YPEL3 RBL2 RPL13 CCDC13 SDR39U1 DLG5 NEK1 ANKRD65 ZNF778 ZNF852 PFKL CHRNB1 OSGEP CDS2 M6PR CCDC50 MFN1 RIOK2 COL15A1 MIOS AK3 NTPCR AS3MT ZNF875 ALS2CL CEP72 CCDC74B UFSP2 DMAC1 SLC2A14 LARGE2 CCZ1 ARIH2 TM7SF3 COLEC12 CASP3 SIAH1 DMAP1 EIF4ENIF1 CA11 MARVELD2 STRBP PIGBOS1 TRIM61 ITPA NFU1 BCL2L2-PABPN1 DNAAF1 RABL2B PSMD6 AP2A1 SPEF2 ACADM PHLDB3 ACTN4 MRPL20 JAG2 PIGQ PGAP6 SLC19A3 B4GALT4 NPC1 DCAF16 DNAAF2 MREG DR1 ANKRD49 REG1B NUP43 TNK2 GALNT16 EIF5 DCBLD1 LITAF EDARADD PCDHB16 CCNY ZNF181 VXN DNAJC15 PBRM1 ITPRIPL1 STYXL1 CATSPER2 RPS6KA2 RBM19 DRAP1 FAM162A P2RX2 TBC1D31 SELENON DIABLO SLC29A2 TRMT112 JUND NUTM2B PLXNB2 ALG8 FAM47E PTPN18 IFT172 ATP6V0A1 MRPL55 PXYLP1 LRRC75A PDCD6IP HSDL2 SMG7 RBM25 MNMIP1 GNL3 ERGIC3 LSG1 ZNF587 NPIPA1 MRPL40 TDRD6 RBPMS HPCAL1 CES1 COMMD2 MCM8 WDR4 DCXR P4HA2 NUP88 TMED7-TICAM2 DNLZ MBTPS1 CSDC2 DRAM2 UIMC1 POLR2J2 MAEA CAV1 MUC4 SYNDIG1L PITPNM3 ZNG1B PACS1 RPL39L TRIT1 TLE5 EEF1G PON2 PIH1D1 SNIP1 CHP1 VPS28 TPR SPATA33 CFAP298-TCP10L CENPU ZNF880 PDPK1 MMAB PEX11A P4HTM YWHAH HEATR6 ERICH1 EXOC3 IFT38 TMED10 PCDHB12 NSUN4 TSFM RSPH10B RBMXL1 SLC35E2B PCDHB14 PHPT1 ILK SLC25A23 PSMA6 MPHOSPH6 NEO1 RDH5 SETD9 LRR1 STPG1 ACAD8 MTUS1 AHCTF1 CIB1 CTSZ HACL2 SLC25A37 FKRP RFT1 TAS2R20 C11orf24 HYI ADA2 FXYD6-FXYD2 NUDCD2 MXRA7 NUB1 SRP9 DMKN IL1R2 CPT1C TWNK INO80B CEP70 RIC8A ATOSA FBXO27 RPS6KB2 LTAP1 TMTC4 GPR108 TOR3A NTNG1 DKKL1 FAAH UAP1 MED28 MUTYH ZNHIT1 ATXN2L MC1R DPY19L3 MAN2B2 IRF6 ZNF738 IGFLR1 ETV1 ETFRF1 EML5 LYRM4 PM20D1 SSBP4 SLFN13 ZNF888 KDM4C GREB1 TIGD5 BANF1 NUDT2 CD14 KDELR3 RBIS SERPINI1 WDR27 CASKIN2 PCDHA9 FLYWCH1 DEAF1 PNPLA7 ENTPD6 MITD1 CST2 ARPIN-AP3S2 SZT2 CYP3A5 ATP5PF CC2D1B AKAP3 COG7 BEGAIN TAF8 UGP2 CEBPG CNKSR3 ACTA2 STBD1 UPK3BL1 TRNT1 CPNE1 NGRN PAK4 RPL22L1 CD5 HADHB MRPL36 SPG7 ACP6 SDHA PIDD1 ZFR2 PRTG STAG3 PI4KA SQSTM1 ACP1 MPZL3 SPOCK1 ETFA MTG2 CDK20 CDH2 FOXE1 UGGT2 NOP16 FOXRED1 ZNF528 CLN8 CENPV OVOL1 DCPS PXDC1 PARK7 CYP4V2 SEC22C ULK4 TMED9 STAP2 RHBDD2 NARS2 PSME2 NAT16 NQO2 LSS ZNF468 NIPSNAP3B NDUFC2-KCTD14 TTC19 MGAT1 ARPC2 RAB17 QRSL1 GNG10 SNRPB2 GSKIP ZNF718 FTCDNL1 POLR2E CTBP2 CYB561D2 KRT23 CALU GSTT2B CCDC43 SARS1 ZSWIM7 NAA38 SCN1B TRMT1 GTF2H1 PKN2 VPS11 ACTR8 MAN1B1 ZNF154 TMEM18 SMIM26 IFNAR2 DIDO1 PPP1R13B SPINT2 PSMG1 TRPC4AP MKRN2OS MMACHC TSEN54 C8orf58 TP53I13 SMAD5 SLC1A5 CFAP410 LACC1 C4BPB WWOX VAMP8 DZANK1 CD59 TPSAB1 PCDHA11 ACBD4 SPATA6L DDTL GGA3 YBEY LIPT2 PCDHA12 IDI2 SMIM7 SUPT4H1 MUC1 PAPSS1 BACE2 APIP DROSHA DHDH PPCDC FAM76B CBLN3 IGSF21 SNX16 MPC2 SLC2A8 SULT1A1 MRPL19 MOK MXI1 CFL1 MOGS MRPS21 CRACR2B PLEKHG6 RPL7L1 TDRKH UNC50 BSPRY LTBP4 ATP5PD RARRES2 RETREG2 AMT CENPO GEM SERAC1 TUBG1 LMNTD2 ST8SIA3 SLC25A27 TLCD5 CCDC163 VAPB DNMT3A ZNF518B GTF2I FAM228B SPATA20 ELP5 VWDE KLHL5 USP36 LRRC37A2 IQCB1 PILRA NOL4L NDRG4 RAB5C RGS12 DMAC2 RP9 MTNAP1 KATNBL1 PSMD13 PTGR2 POM121 ERV3-1 RHOA TAF9 PDE5A TRPT1 MZT2B ZNF480 GAPDH AUH FBXO10 ADAMTS16 MAPK13 NCKIPSD PTOV1 PPP3CC CDRT4

Column: 41467_2023_42560_MOESM5_ESM.xlsx-Table_S2-ipsc_clone
Caption: (one iPSC line was differentiated twice) (Supplementary Fig. 1, Supplementary Data 1, Supplementary Data **2**)  Supplementary Data 2
Genes (8): C6 C3 C5 C9 C4A C2 C7 SUPT20H

Column: 41467_2023_42560_MOESM18_ESM.xlsx-Table_S15_LD_Other_GTEx-transcript_id; 41467_2023_42560_MOESM18_ESM.xlsx-Table_S15_LD_Other_GTEx-gene_id; 41467_2023_42560_MOESM18_ESM.xlsx-Table_S15_LD_Other_GTEx-gene_name
Caption: and exclusive to the fetal-like iPSC-PPC dataset (i.e., did not have LD; Supplementary Data **15**)  Supplementary Data 15
Genes (13): MYL12B RAB27B RPL22L1 STRN SLTM NRBF2 GCGR TPD52 DPY19L1 TLCD2 ABCB10 TRIM5 SPTLC3

Column: 41467_2023_42560_MOESM16_ESM.xlsx-Table_S13_GWAS_Colocalization-gene_id
Caption: cholesterol, HDL level, and LDL direct56; and 3) body mass index (BMI)56 (Supplementary Data **13**)  Supplementary Data 13
Genes (173): CIB4 LIPC TRAF3 DCUN1D4 RYBP SMAD5 TAL1 ADCY3 SLC19A1 PHF2 MYL12B ROBO2 USP45 NIPSNAP1 ABO DPY19L1 SPTY2D1 KAT8 ZNF236 DHX36 TRDMT1 SLTM PACRG CTNNAL1 RPL39L A4GALT SHTN1 KLHL42 EMILIN2 GFPT1 FOXN3 SPATA20 STK24 CD101 MTNR1B LACTB2 JAZF1 SLC12A8 N4BP2L2 NBEAL2 HTRA1 ENPP1 ARMC2 IDUA FES DNLZ DYNC1I2 ADSL TSPAN2 TOM1 HSD17B12 VPS39 FUBP1 ERGIC2 TPD52 CARF ELOVL5 LYZ XKR9 EDEM3 UBAC2 YEATS4 GDI2 CEP120 KL PTEN SUPT7L ANKS6 TRIM5 VDAC2 SMIM19 NPC1 WARS1 ANKRD10 SPTLC3 ST3GAL4 GPSM1 CTSH TLCD2 SPTBN1 CALN1 NRBF2 CEP68 FAR2 CAMK1D CTTNBP2 PTGFRN DPYSL4 CTRB2 PDCD5 TENT5C HNRNPK ZNF507 MAPKBP1 RPL22L1 CWF19L1 EYA1 ZMIZ2 METTL21A MAL2 SH3YL1 CENPO DOCK7 DGKQ MADD BRI3 GCGR NOTCH3 DPP3 TCF7L2 DGKB EEPD1 CPSF6 SSR1 IL33 SCD5 CNIH4 FBXO6 RORA VPS29 HAX1 G6PC2 ADCY5 SLC25A26 RAB27B MMD STEAP2 SLC45A3 LCORL BCL9L SIPA1 RBM6 RGS17 MYO5C DRC12 FAM117B MGRN1 EXOC4 ANKDD1B ADAM33 TH UBE2E2 PLEKHA1 IGF2BP2 C10orf88 CETP MTMR6 RGS19 DCAF16 ITGB6 ECE2 LIPJ KCNK3 KCTD15 PPP1CB ABCB4 LITAF ST6GAL1 HMGB1 CDH3 ABCC10 HINFP FAM24B ST13 PGAP3 ABCC9 STRN DOP1B CAND1 THAP9 ABCB10 ACVR2B CARD9

Column: 41467_2023_42560_MOESM16_ESM.xlsx-Table_S13_GWAS_Colocalization-gene_name
Caption: cholesterol, HDL level, and LDL direct56; and 3) body mass index (BMI)56 (Supplementary Data **13**)  Supplementary Data 13
Genes (174): CNIH4 HMGB1 SPTLC3 WARS1 SHTN1 LYZ YEATS4 DHX36 PDCD5 KAT8 SPTY2D1 CDH3 FES DRC12 DNLZ USP45 FAR2 C10orf88 LIPJ ADSL GDI2 LACTB2 HAX1 NPC1 IDUA DPYSL4 DPP3 ST6GAL1 CAND1 IL33 THAP9 SLC12A8 LCORL KCTD15 TSPAN2 EEPD1 MTNR1B MAL2 HOMEZ MGRN1 SSR1 DYNC1I2 SLC45A3 ARMC2 IGF2BP2 ZNF507 LITAF HTRA1 CTTNBP2 ANKRD10 EYA1 BRI3 SCD5 VDAC2 ZNF236 STEAP2 CARF MYO5C BCL9L SLTM EDEM3 UBE2E2 GPSM1 FOXN3 DCUN1D4 CALN1 N4BP2L2 STRN TPD52 RYBP VPS39 ENPP1 CTSH KCNK3 SLC19A1 FBXO6 HNRNPK ANKDD1B CETP SMAD5 DOCK7 CD101 CARD9 MMD CEP68 CENPO SMIM19 DPY19L1 METTL21A TOM1 SLC25A26 RORA PGAP3 DOP1B EXOC4 ANKS6 HSD17B12 NBEAL2 TRDMT1 RPL39L DGKB UBAC2 HINFP SIPA1 RPL22L1 A4GALT SPTBN1 TLCD2 ABCC9 SPATA20 ABO ERGIC2 ADCY5 TRIM5 CPSF6 PPP1CB CAMK1D CWF19L1 TCF7L2 RGS19 RBM6 ADCY3 TENT5C RAB27B VPS29 MADD ABCC10 ECE2 PLEKHA1 ST3GAL4 CIB4 FAM117B ABCB4 SH3YL1 ROBO2 TAL1 ITGB6 RGS17 XKR9 CTNNAL1 CTRB2 PTGFRN PHF2 ABCB10 ELOVL5 ST13 FAM24B MTMR6 DGKQ ADAM33 LIPC G6PC2 NRBF2 PACRG KL NOTCH3 SUPT7L CEP120 TH KLHL42 EMILIN2 DCAF16 GFPT1 ACVR2B ZMIZ2 FUBP1 STK24 JAZF1 MAPKBP1 MYL12B PTEN TRAF3 NIPSNAP1 GCGR
